Paper: PMC9612946 (part 7 of 11)
Gene lists read by software from the paper's tables and supplementary files (Rummagene). Names were converted to human gene symbols, whatever the organism studied; row order is not kept.

Column: Table_4.XLSX-Neuronal_cell_type_specific-Unnamed_179
Caption: 2011; Werling et al., 2016. The genes in these gene sets are summarized in **Supplementary Table 4**  Click here for additional data file
Genes (6): SCOC, RASGEF1C, PDE10A, MAST3, B4GAT1, NECAB2

Column: Table_4.XLSX-Neuronal_cell_type_specific-Unnamed_180
Caption: 2011; Werling et al., 2016. The genes in these gene sets are summarized in **Supplementary Table 4**  Click here for additional data file
Genes (6): CCKBR, MATK, RTL8C, RPRM, CDK5R1, NETO1

Column: Table_4.XLSX-Neuronal_cell_type_specific-Unnamed_181
Caption: 2011; Werling et al., 2016. The genes in these gene sets are summarized in **Supplementary Table 4**  Click here for additional data file
Genes (6): RABAC1, RPS6KA3, CHGB, PRKAR1B, NGF, MATN2

Column: Table_4.XLSX-Neuronal_cell_type_specific-Unnamed_182
Caption: 2011; Werling et al., 2016. The genes in these gene sets are summarized in **Supplementary Table 4**  Click here for additional data file
Genes (6): TUBB4B, ACTR2, RRAGD, NKRF, MC4R, RAMP3

Column: Table_4.XLSX-Neuronal_cell_type_specific-Unnamed_183
Caption: 2011; Werling et al., 2016. The genes in these gene sets are summarized in **Supplementary Table 4**  Click here for additional data file
Genes (6): NAP1L1, CACNA2D3, RSPO1, MCHR1, CTSB, NNMT

Column: Table_4.XLSX-Neuronal_cell_type_specific-Unnamed_184
Caption: 2011; Werling et al., 2016. The genes in these gene sets are summarized in **Supplementary Table 4**  Click here for additional data file
Genes (6): NPAS1, MAP1LC3A, MEGF11, ATP6V0E2, NRGN, RTL1

Column: Table_4.XLSX-Neuronal_cell_type_specific-Unnamed_185
Caption: 2011; Werling et al., 2016. The genes in these gene sets are summarized in **Supplementary Table 4**  Click here for additional data file
Genes (6): CLSTN3, HSPA8, NPY, MEGF9, ACOT7, RXFP2

Column: Table_4.XLSX-Neuronal_cell_type_specific-Unnamed_186
Caption: 2011; Werling et al., 2016. The genes in these gene sets are summarized in **Supplementary Table 4**  Click here for additional data file
Genes (6): GNAS, PHYHIP, SAMD12, MICAL2, NRIP3, CAMTA1

Column: Table_4.XLSX-Neuronal_cell_type_specific-Unnamed_187
Caption: 2011; Werling et al., 2016. The genes in these gene sets are summarized in **Supplementary Table 4**  Click here for additional data file
Genes (6): CDH9, NRTN, TUBB4A, MRTFA, SCN4B, ACTG1

Column: Table_4.XLSX-Neuronal_cell_type_specific-Unnamed_189
Caption: 2011; Werling et al., 2016. The genes in these gene sets are summarized in **Supplementary Table 4**  Click here for additional data file
Genes (6): NXPH1, HSPH1, RPL15, MSRA, CXCL12, SDK2

Column: Table_4.XLSX-Neuronal_cell_type_specific-Unnamed_190
Caption: 2011; Werling et al., 2016. The genes in these gene sets are summarized in **Supplementary Table 4**  Click here for additional data file
Genes (6): ST8SIA2, ENO1, MST1R, SOD1, SEC16B, OBSL1

Column: Table_4.XLSX-Neuronal_cell_type_specific-Unnamed_191
Caption: 2011; Werling et al., 2016. The genes in these gene sets are summarized in **Supplementary Table 4**  Click here for additional data file
Genes (6): MTUS2, SEMA3A, SLC7A14, ATP6V0D1, DYNC1H1, OPTN

Column: Table_4.XLSX-Neuronal_cell_type_specific-Unnamed_192
Caption: 2011; Werling et al., 2016. The genes in these gene sets are summarized in **Supplementary Table 4**  Click here for additional data file
Genes (6): OSBPL8, GRM7, SEMA5B, ATP6AP1, ATP6V1F, NAA38

Column: Table_4.XLSX-Neuronal_cell_type_specific-Unnamed_193
Caption: 2011; Werling et al., 2016. The genes in these gene sets are summarized in **Supplementary Table 4**  Click here for additional data file
Genes (6): SHF, FTH1, NAPG, DPP10, OXR1, SYT5

Column: Table_4.XLSX-Neuronal_cell_type_specific-Unnamed_194
Caption: 2011; Werling et al., 2016. The genes in these gene sets are summarized in **Supplementary Table 4**  Click here for additional data file
Genes (6): CPE, OXTR, MATK, SKAP1, FXYD7, NAT14

Column: Table_4.XLSX-Neuronal_cell_type_specific-Unnamed_195
Caption: 2011; Werling et al., 2016. The genes in these gene sets are summarized in **Supplementary Table 4**  Click here for additional data file
Genes (6): PCP4, PAFAH1B3, SV2A, DIRAS2, NBEA, SLC16A11

Column: Table_4.XLSX-Neuronal_cell_type_specific-Unnamed_196
Caption: 2011; Werling et al., 2016. The genes in these gene sets are summarized in **Supplementary Table 4**  Click here for additional data file
Genes (6): SLC25A3, NCKAP1, TSPYL1, SLC6A15, PAM, SLC24A2

Column: Table_4.XLSX-Neuronal_cell_type_specific-Unnamed_197
Caption: 2011; Werling et al., 2016. The genes in these gene sets are summarized in **Supplementary Table 4**  Click here for additional data file
Genes (6): CHGB, NCOA7, PANX1, SLCO4C1, EIF1, PRKACB

Column: Table_4.XLSX-Neuronal_cell_type_specific-Unnamed_198
Caption: 2011; Werling et al., 2016. The genes in these gene sets are summarized in **Supplementary Table 4**  Click here for additional data file
Genes (6): GPX4, LY6H, SLIT2, NDST3, SLC6A17, PAPPA

Column: Table_4.XLSX-Neuronal_cell_type_specific-Unnamed_199
Caption: 2011; Werling et al., 2016. The genes in these gene sets are summarized in **Supplementary Table 4**  Click here for additional data file
Genes (6): DGKG, PARM1, NDST4, SOX5, TSPAN13, GUK1

Column: Table_4.XLSX-Neuronal_cell_type_specific-Unnamed_200
Caption: 2011; Werling et al., 2016. The genes in these gene sets are summarized in **Supplementary Table 4**  Click here for additional data file
Genes (6): PCDHB6, TMEM130, G3BP2, SRPX2, KCNQ5, NEDD4L

Column: Table_4.XLSX-Neuronal_cell_type_specific-Unnamed_201
Caption: 2011; Werling et al., 2016. The genes in these gene sets are summarized in **Supplementary Table 4**  Click here for additional data file
Genes (6): NLGN1, SCN3A, PCDHB3, SSTR2, KIFAP3, MOAP1

Column: Table_4.XLSX-Neuronal_cell_type_specific-Unnamed_202
Caption: 2011; Werling et al., 2016. The genes in these gene sets are summarized in **Supplementary Table 4**  Click here for additional data file
Genes (6): HS3ST5, ST3GAL5, MORF4L1, PCLO, GNG3, NOS1AP

Column: Table_4.XLSX-Neuronal_cell_type_specific-Unnamed_203
Caption: 2011; Werling et al., 2016. The genes in these gene sets are summarized in **Supplementary Table 4**  Click here for additional data file
Genes (6): NOS1, ARK2C, PDXK, STARD10, GABRG2, CMAS

Column: Table_4.XLSX-Neuronal_cell_type_specific-Unnamed_204
Caption: 2011; Werling et al., 2016. The genes in these gene sets are summarized in **Supplementary Table 4**  Click here for additional data file
Genes (6): STAT4, PEBP1, ACHE, TOLLIP, NPAS2, LDHB

Column: Table_4.XLSX-Neuronal_cell_type_specific-Unnamed_205
Caption: 2011; Werling et al., 2016. The genes in these gene sets are summarized in **Supplementary Table 4**  Click here for additional data file
Genes (6): PPP2R1A, STRBP, KIF3C, PEG3, KCNIP4, NPBWR1

Column: Table_4.XLSX-Neuronal_cell_type_specific-Unnamed_206
Caption: 2011; Werling et al., 2016. The genes in these gene sets are summarized in **Supplementary Table 4**  Click here for additional data file
Genes (6): NPDC1, GABRA1, STX1A, KCNA4, FRRS1L, PIP5KL1

Column: Table_4.XLSX-Neuronal_cell_type_specific-Unnamed_207
Caption: 2011; Werling et al., 2016. The genes in these gene sets are summarized in **Supplementary Table 4**  Click here for additional data file
Genes (6): NPHP4, COX7C, SULT2B1, PITPNM1, GRINA, TMOD3

Column: Table_4.XLSX-Neuronal_cell_type_specific-Unnamed_208
Caption: 2011; Werling et al., 2016. The genes in these gene sets are summarized in **Supplementary Table 4**  Click here for additional data file
Genes (6): TBR1, ATP5IF1, LONRF2, NPR3, PLEKHB2, CPLX1

Column: Table_4.XLSX-Neuronal_cell_type_specific-Unnamed_209
Caption: 2011; Werling et al., 2016. The genes in these gene sets are summarized in **Supplementary Table 4**  Click here for additional data file
Genes (6): CYP46A1, RAN, TCAP, RAB3C, NR4A2, PLEKHD1

Column: Table_4.XLSX-Neuronal_cell_type_specific-Unnamed_210
Caption: 2011; Werling et al., 2016. The genes in these gene sets are summarized in **Supplementary Table 4**  Click here for additional data file
Genes (6): NRIP1, AP2S1, CATSPERZ, LDHA, PLXNA3, SLCO5A1

Column: Table_4.XLSX-Neuronal_cell_type_specific-Unnamed_211
Caption: 2011; Werling et al., 2016. The genes in these gene sets are summarized in **Supplementary Table 4**  Click here for additional data file
Genes (6): TIAM2, TUBA4A, PM20D2, NSUN7, PCDHAC2, CYCS

Column: Table_4.XLSX-Neuronal_cell_type_specific-Unnamed_212
Caption: 2011; Werling et al., 2016. The genes in these gene sets are summarized in **Supplementary Table 4**  Click here for additional data file
Genes (6): BBLN, NTNG1, TMEM160, TLE4, ISL1, PNOC

Column: Table_4.XLSX-Neuronal_cell_type_specific-Unnamed_213
Caption: 2011; Werling et al., 2016. The genes in these gene sets are summarized in **Supplementary Table 4**  Click here for additional data file
Genes (6): OGFOD1, DDX24, ADCY7, ITM2C, PODXL2, TMEM132A

Column: Table_4.XLSX-Neuronal_cell_type_specific-Unnamed_214
Caption: 2011; Werling et al., 2016. The genes in these gene sets are summarized in **Supplementary Table 4**  Click here for additional data file
Genes (6): ARF5, TMEM132D, COL19A1, ONECUT2, POLR2M, SCOC

Column: Table_4.XLSX-Neuronal_cell_type_specific-Unnamed_215
Caption: 2011; Werling et al., 2016. The genes in these gene sets are summarized in **Supplementary Table 4**  Click here for additional data file
Genes (6): TMEM178A, POMGNT2, NCDN, ORAI2, UQCRHL, ACTL6B

Column: Table_4.XLSX-Neuronal_cell_type_specific-Unnamed_216
Caption: 2011; Werling et al., 2016. The genes in these gene sets are summarized in **Supplementary Table 4**  Click here for additional data file
Genes (6): PPIF, ELAVL4, OSBPL6, CDC50A, TMEM215, DKK3

Column: Table_4.XLSX-Neuronal_cell_type_specific-Unnamed_217
Caption: 2011; Werling et al., 2016. The genes in these gene sets are summarized in **Supplementary Table 4**  Click here for additional data file
Genes (6): USP11, TMEM40, NUAK1, NETO1, OTUB2, PPM1H

Column: Table_4.XLSX-Neuronal_cell_type_specific-Unnamed_218
Caption: 2011; Werling et al., 2016. The genes in these gene sets are summarized in **Supplementary Table 4**  Click here for additional data file
Genes (6): TMEM74B, PPP1R26, TMEM14A, SUB1, PALM3, FHOD3

Column: Table_4.XLSX-Neuronal_cell_type_specific-Unnamed_219
Caption: 2011; Werling et al., 2016. The genes in these gene sets are summarized in **Supplementary Table 4**  Click here for additional data file
Genes (6): BRK1, CCBE1, TNNC1, CAMKV, PPP1R2, PCDH19

Column: Table_4.XLSX-Neuronal_cell_type_specific-Unnamed_220
Caption: 2011; Werling et al., 2016. The genes in these gene sets are summarized in **Supplementary Table 4**  Click here for additional data file
Genes (6): CALB2, PRMT2, TPBG, MAP1LC3A, PCDHB4, GOT1

Column: Table_4.XLSX-Neuronal_cell_type_specific-Unnamed_221
Caption: 2011; Werling et al., 2016. The genes in these gene sets are summarized in **Supplementary Table 4**  Click here for additional data file
Genes (6): NUAK1, PRRT4, TRHDE, GRIN2B, PCK2, FKBP1B

Column: Table_4.XLSX-Neuronal_cell_type_specific-Unnamed_222
Caption: 2011; Werling et al., 2016. The genes in these gene sets are summarized in **Supplementary Table 4**  Click here for additional data file
Genes (5): KIF5A, TRHR, GRIN1, PTGER2, PDE10A

Column: Table_4.XLSX-Neuronal_cell_type_specific-Unnamed_223
Caption: 2011; Werling et al., 2016. The genes in these gene sets are summarized in **Supplementary Table 4**  Click here for additional data file
Genes (6): TSPAN11, PFN2, MCTP1, PTHLH, RPL15, ENO1

Column: Table_4.XLSX-Neuronal_cell_type_specific-Unnamed_224
Caption: 2011; Werling et al., 2016. The genes in these gene sets are summarized in **Supplementary Table 4**  Click here for additional data file
Genes (6): CAP2, DDN, PGRMC1, PTPN20, PIANP, TTL

Column: Table_4.XLSX-Neuronal_cell_type_specific-Unnamed_225
Caption: 2011; Werling et al., 2016. The genes in these gene sets are summarized in **Supplementary Table 4**  Click here for additional data file
Genes (6): PTPRO, TXNRD2, SYNPR, C1QTNF4, DKK3, PIP4K2C

Column: Table_4.XLSX-Neuronal_cell_type_specific-Unnamed_226
Caption: 2011; Werling et al., 2016. The genes in these gene sets are summarized in **Supplementary Table 4**  Click here for additional data file
Genes (6): CYP4X1, PTTG1, ADCY1, PIP5K1A, RHEB, UCHL5

Column: Table_4.XLSX-Neuronal_cell_type_specific-Unnamed_227
Caption: 2011; Werling et al., 2016. The genes in these gene sets are summarized in **Supplementary Table 4**  Click here for additional data file
Genes (6): ATP5MK, NPR3, PPP3CB, PKP2, NPTN, PURB

Column: Table_4.XLSX-Neuronal_cell_type_specific-Unnamed_228
Caption: 2011; Werling et al., 2016. The genes in these gene sets are summarized in **Supplementary Table 4**  Click here for additional data file
Genes (6): ARL6IP5, NECTIN4, VOPP1, CA11, NXPH2, PLCH2

Column: Table_4.XLSX-Neuronal_cell_type_specific-Unnamed_229
Caption: 2011; Werling et al., 2016. The genes in these gene sets are summarized in **Supplementary Table 4**  Click here for additional data file
Genes (6): VWA5B2, PINK1, LY6E, PLCZ1, CALCA, RAB3B

Column: Table_4.XLSX-Neuronal_cell_type_specific-Unnamed_230
Caption: 2011; Werling et al., 2016. The genes in these gene sets are summarized in **Supplementary Table 4**  Click here for additional data file
Genes (6): OLFM1, CCN4, RACGAP1, ST8SIA3, PLXNA1, PJA2

Column: Table_4.XLSX-Neuronal_cell_type_specific-Unnamed_231
Caption: 2011; Werling et al., 2016. The genes in these gene sets are summarized in **Supplementary Table 4**  Click here for additional data file
Genes (6): SNCG, RASSF5, WNT10A, PLXNC1, FOXP1, COXFA4

Column: Table_4.XLSX-Neuronal_cell_type_specific-Unnamed_232
Caption: 2011; Werling et al., 2016. The genes in these gene sets are summarized in **Supplementary Table 4**  Click here for additional data file
Genes (6): ZNF367, RBP4, CDKL2, CX3CL1, PNMA8A, CRYM

Column: Table_4.XLSX-Neuronal_cell_type_specific-Unnamed_233
Caption: 2011; Werling et al., 2016. The genes in these gene sets are summarized in **Supplementary Table 4**  Click here for additional data file
Genes (5): POLE4, PAK1, KIF3A, RELN, RASSF5

Column: Table_4.XLSX-Neuronal_cell_type_specific-Unnamed_234
Caption: 2011; Werling et al., 2016. The genes in these gene sets are summarized in **Supplementary Table 4**  Click here for additional data file
Genes (5): ATP6V1E1, GRB10, POU3F1, ATL1, RESP18

Column: Table_4.XLSX-Neuronal_cell_type_specific-Unnamed_235
Caption: 2011; Werling et al., 2016. The genes in these gene sets are summarized in **Supplementary Table 4**  Click here for additional data file
Genes (5): RHBDL1, NELL2, PTMS, PLPP6, TAFA2

Column: Table_4.XLSX-Neuronal_cell_type_specific-Unnamed_236
Caption: 2011; Werling et al., 2016. The genes in these gene sets are summarized in **Supplementary Table 4**  Click here for additional data file
Genes (5): EIF1, SRP14, RHOV, PPFIA2, AJAP1

Column: Table_4.XLSX-Neuronal_cell_type_specific-Unnamed_237
Caption: 2011; Werling et al., 2016. The genes in these gene sets are summarized in **Supplementary Table 4**  Click here for additional data file
Genes (5): GABARAPL2, PPP1R14C, PPP2R1A, ISLR2, RIMKLB

Column: Table_4.XLSX-Neuronal_cell_type_specific-Unnamed_238
Caption: 2011; Werling et al., 2016. The genes in these gene sets are summarized in **Supplementary Table 4**  Click here for additional data file
Genes (5): RNF14, PPP4R4, VDAC1, ARG2, LDHB

Column: Table_4.XLSX-Neuronal_cell_type_specific-Unnamed_239
Caption: 2011; Werling et al., 2016. The genes in these gene sets are summarized in **Supplementary Table 4**  Click here for additional data file
Genes (5): TAC1, GLRB, COXFA4, PRICKLE2, RPP25

Column: Table_4.XLSX-Neuronal_cell_type_specific-Unnamed_240
Caption: 2011; Werling et al., 2016. The genes in these gene sets are summarized in **Supplementary Table 4**  Click here for additional data file
Genes (5): TMA7, STX1A, ARHGDIG, RPS6KA6, PRKAB2

Column: Table_4.XLSX-Neuronal_cell_type_specific-Unnamed_241
Caption: 2011; Werling et al., 2016. The genes in these gene sets are summarized in **Supplementary Table 4**  Click here for additional data file
Genes (5): PRKAG2, RUFY3, CEND1, TOLLIP, REPS2

Column: Table_4.XLSX-Neuronal_cell_type_specific-Unnamed_242
Caption: 2011; Werling et al., 2016. The genes in these gene sets are summarized in **Supplementary Table 4**  Click here for additional data file
Genes (5): SYT7, RXFP1, MAPK1, PRNP, ATP5IF1

Column: Table_4.XLSX-Neuronal_cell_type_specific-Unnamed_243
Caption: 2011; Werling et al., 2016. The genes in these gene sets are summarized in **Supplementary Table 4**  Click here for additional data file
Genes (5): RXFP3, PNMA2, PSD3, SMIM29, DSP

Column: Table_4.XLSX-Neuronal_cell_type_specific-Unnamed_244
Caption: 2011; Werling et al., 2016. The genes in these gene sets are summarized in **Supplementary Table 4**  Click here for additional data file
Genes (5): BSG, RUNDC3A, RXRA, PSRC1, SSTR4

Column: Table_4.XLSX-Neuronal_cell_type_specific-Unnamed_245
Caption: 2011; Werling et al., 2016. The genes in these gene sets are summarized in **Supplementary Table 4**  Click here for additional data file
Genes (5): AP1S1, PTPRS, SAMD10, ARF1, FOXP2

Column: Table_4.XLSX-Neuronal_cell_type_specific-Unnamed_246
Caption: 2011; Werling et al., 2016. The genes in these gene sets are summarized in **Supplementary Table 4**  Click here for additional data file
Genes (5): SAMD14, RUSC1, PTPRU, SPCS1, MOAP1

Column: Table_4.XLSX-Neuronal_cell_type_specific-Unnamed_248
Caption: 2011; Werling et al., 2016. The genes in these gene sets are summarized in **Supplementary Table 4**  Click here for additional data file
Genes (5): LRPAP1, PXDN, SCN5A, PRKCE, CLU

Column: Table_4.XLSX-Neuronal_cell_type_specific-Unnamed_249
Caption: 2011; Werling et al., 2016. The genes in these gene sets are summarized in **Supplementary Table 4**  Click here for additional data file
Genes (5): SCN9A, ISCU, CNTNAP2, PYGO1, CYCS

Column: Table_4.XLSX-Neuronal_cell_type_specific-Unnamed_250
Caption: 2011; Werling et al., 2016. The genes in these gene sets are summarized in **Supplementary Table 4**  Click here for additional data file
Genes (5): PRKAR1A, TMEM14A, SEMA4G, RAB3D, LGI1

Column: Table_4.XLSX-Neuronal_cell_type_specific-Unnamed_251
Caption: 2011; Werling et al., 2016. The genes in these gene sets are summarized in **Supplementary Table 4**  Click here for additional data file
Genes (5): PDE1A, WASF1, HPCA, SEMA6C, RAB3IP

Column: Table_4.XLSX-Neuronal_cell_type_specific-Unnamed_252
Caption: 2011; Werling et al., 2016. The genes in these gene sets are summarized in **Supplementary Table 4**  Click here for additional data file
Genes (5): TMA7, RAE1, SPOCK2, LIN7A, SETD7

Column: Table_4.XLSX-Neuronal_cell_type_specific-Unnamed_253
Caption: 2011; Werling et al., 2016. The genes in these gene sets are summarized in **Supplementary Table 4**  Click here for additional data file
Genes (5): NECAB1, SFRP2, RNF11, RAP2B, CNTN4

Column: Table_4.XLSX-Neuronal_cell_type_specific-Unnamed_254
Caption: 2011; Werling et al., 2016. The genes in these gene sets are summarized in **Supplementary Table 4**  Click here for additional data file
Genes (5): KCNT2, TOMM20, RAPGEFL1, SH3RF3, ATL1

Column: Table_4.XLSX-Neuronal_cell_type_specific-Unnamed_255
Caption: 2011; Werling et al., 2016. The genes in these gene sets are summarized in **Supplementary Table 4**  Click here for additional data file
Genes (5): USP29, SHD, CDC50A, SLC9A6, RASAL1

Column: Table_4.XLSX-Neuronal_cell_type_specific-Unnamed_256
Caption: 2011; Werling et al., 2016. The genes in these gene sets are summarized in **Supplementary Table 4**  Click here for additional data file
Genes (5): SHH, NCDN, RBBP7, SLC9A6, CHGA

Column: Table_4.XLSX-Neuronal_cell_type_specific-Unnamed_257
Caption: 2011; Werling et al., 2016. The genes in these gene sets are summarized in **Supplementary Table 4**  Click here for additional data file
Genes (5): RBFOX2, TOMM20, SHISA9, NOS1AP, RAC1

Column: Table_4.XLSX-Neuronal_cell_type_specific-Unnamed_258
Caption: 2011; Werling et al., 2016. The genes in these gene sets are summarized in **Supplementary Table 4**  Click here for additional data file
Genes (5): RBM43, B3GALNT1, SLC1A6, SCAMP5, SRP14

Column: Table_4.XLSX-Neuronal_cell_type_specific-Unnamed_259
Caption: 2011; Werling et al., 2016. The genes in these gene sets are summarized in **Supplementary Table 4**  Click here for additional data file
Genes (5): SLC25A3, TSPYL5, VPS35, RUNDC3A, REM2

Column: Table_4.XLSX-Neuronal_cell_type_specific-Unnamed_260
Caption: 2011; Werling et al., 2016. The genes in these gene sets are summarized in **Supplementary Table 4**  Click here for additional data file
Genes (5): RETN, SLC27A2, UQCR10, SYN2, PTPRN2

Column: Table_4.XLSX-Neuronal_cell_type_specific-Unnamed_261
Caption: 2011; Werling et al., 2016. The genes in these gene sets are summarized in **Supplementary Table 4**  Click here for additional data file
Genes (5): CLSTN3, SLC32A1, RGS11, GOT1, BAIAP2

Column: Table_4.XLSX-Neuronal_cell_type_specific-Unnamed_262
Caption: 2011; Werling et al., 2016. The genes in these gene sets are summarized in **Supplementary Table 4**  Click here for additional data file
Genes (5): CHRFAM7A, SLC35D3, RABAC1, SLC12A5, RNF150

Column: Table_4.XLSX-Neuronal_cell_type_specific-Unnamed_263
Caption: 2011; Werling et al., 2016. The genes in these gene sets are summarized in **Supplementary Table 4**  Click here for additional data file
Genes (5): KIF5C, ARK2C, SLC35G2, WSB2, RAB9B

Column: Table_4.XLSX-Neuronal_cell_type_specific-Unnamed_264
Caption: 2011; Werling et al., 2016. The genes in these gene sets are summarized in **Supplementary Table 4**  Click here for additional data file
Genes (5): ROCK2, BNIP3, LEFTY1, TSC22D1, SLC39A6

Column: Table_4.XLSX-Neuronal_cell_type_specific-Unnamed_265
Caption: 2011; Werling et al., 2016. The genes in these gene sets are summarized in **Supplementary Table 4**  Click here for additional data file
Genes (5): NGEF, RNF11, SLC41A3, ROGDI, PTGER3

Column: Table_4.XLSX-Neuronal_cell_type_specific-Unnamed_266
Caption: 2011; Werling et al., 2016. The genes in these gene sets are summarized in **Supplementary Table 4**  Click here for additional data file
Genes (5): RPS6KL1, TMEM160, TM2D3, PDE2A, SLC5A6

Column: Table_4.XLSX-Neuronal_cell_type_specific-Unnamed_267
Caption: 2011; Werling et al., 2016. The genes in these gene sets are summarized in **Supplementary Table 4**  Click here for additional data file
Genes (5): SLC5A7, DCX, RPUSD1, ATP6V1E1, GDA

Column: Table_4.XLSX-Neuronal_cell_type_specific-Unnamed_268
Caption: 2011; Werling et al., 2016. The genes in these gene sets are summarized in **Supplementary Table 4**  Click here for additional data file
Genes (5): ZCCHC12, SLC7A3, RSPO2, PIN1, CMAS

Column: Table_4.XLSX-Neuronal_cell_type_specific-Unnamed_269
Caption: 2011; Werling et al., 2016. The genes in these gene sets are summarized in **Supplementary Table 4**  Click here for additional data file
Genes (5): RTF1, CHCHD10, EHBP1L1, UQCR10, SLC8A3

Column: Table_4.XLSX-Neuronal_cell_type_specific-Unnamed_270
Caption: 2011; Werling et al., 2016. The genes in these gene sets are summarized in **Supplementary Table 4**  Click here for additional data file
Genes (5): KCNC1, SLC9A6, CYFIP2, RUNX1T1, NRXN2

Column: Table_4.XLSX-Neuronal_cell_type_specific-Unnamed_271
Caption: 2011; Werling et al., 2016. The genes in these gene sets are summarized in **Supplementary Table 4**  Click here for additional data file
Genes (5): KCNAB2, MLLT11, SLC9A7, CADPS, RUNX2

Column: Table_4.XLSX-Neuronal_cell_type_specific-Unnamed_272
Caption: 2011; Werling et al., 2016. The genes in these gene sets are summarized in **Supplementary Table 4**  Click here for additional data file
Genes (5): HSPH1, KIF3C, RXRG, SNX16, NRSN1

Column: Table_4.XLSX-Neuronal_cell_type_specific-Unnamed_273
Caption: 2011; Werling et al., 2016. The genes in these gene sets are summarized in **Supplementary Table 4**  Click here for additional data file
Genes (5): PLA2G4E, CRYM, SAMD5, SNX31, PCP4

Column: Table_4.XLSX-Neuronal_cell_type_specific-Unnamed_274
Caption: 2011; Werling et al., 2016. The genes in these gene sets are summarized in **Supplementary Table 4**  Click here for additional data file
Genes (5): SOCS5, SEMA6B, AMN, ATP6V1F, BEX5

Column: Table_4.XLSX-Neuronal_cell_type_specific-Unnamed_276
Caption: 2011; Werling et al., 2016. The genes in these gene sets are summarized in **Supplementary Table 4**  Click here for additional data file
Genes (5): GABARAPL2, OPRL1, SERPINA3, SP9, ATP6V1C1

Column: Table_4.XLSX-Neuronal_cell_type_specific-Unnamed_277
Caption: 2011; Werling et al., 2016. The genes in these gene sets are summarized in **Supplementary Table 4**  Click here for additional data file
Genes (5): SERTM1, CTSB, CPNE6, MORF4L1, SST

Column: Table_4.XLSX-Neuronal_cell_type_specific-Unnamed_278
Caption: 2011; Werling et al., 2016. The genes in these gene sets are summarized in **Supplementary Table 4**  Click here for additional data file
Genes (5): FBXW7, CHD5, ATP5MC3, SEZ6L, STEAP2

Column: Table_4.XLSX-Neuronal_cell_type_specific-Unnamed_279
Caption: 2011; Werling et al., 2016. The genes in these gene sets are summarized in **Supplementary Table 4**  Click here for additional data file
Genes (5): GDA, COX4I1, SH3BP5, NPY1R, STK32A

Column: Table_4.XLSX-Neuronal_cell_type_specific-Unnamed_280
Caption: 2011; Werling et al., 2016. The genes in these gene sets are summarized in **Supplementary Table 4**  Click here for additional data file
Genes (5): SH3RF1, GPR83, SPOCK2, SV2A, GAS7

Column: Table_4.XLSX-Neuronal_cell_type_specific-Unnamed_281
Caption: 2011; Werling et al., 2016. The genes in these gene sets are summarized in **Supplementary Table 4**  Click here for additional data file
Genes (5): FXYD7, SLC8A2, SHANK2, CELSR3, SYNDIG1L

Column: Table_4.XLSX-Neuronal_cell_type_specific-Unnamed_282
Caption: 2011; Werling et al., 2016. The genes in these gene sets are summarized in **Supplementary Table 4**  Click here for additional data file
Genes (5): SNU13, RESP18, UBB, SYNPR, SIPA1L3

Column: Table_4.XLSX-Neuronal_cell_type_specific-Unnamed_283
Caption: 2011; Werling et al., 2016. The genes in these gene sets are summarized in **Supplementary Table 4**  Click here for additional data file
Genes (5): EPHB6, PPP3CA, SLC16A14, JPH4, TACR1

Column: Table_4.XLSX-Neuronal_cell_type_specific-Unnamed_284
Caption: 2011; Werling et al., 2016. The genes in these gene sets are summarized in **Supplementary Table 4**  Click here for additional data file
Genes (5): SIRPA, TCERG1L, SLC26A4, NEFM, SSBP2

Column: Table_4.XLSX-Neuronal_cell_type_specific-Unnamed_285
Caption: 2011; Werling et al., 2016. The genes in these gene sets are summarized in **Supplementary Table 4**  Click here for additional data file
Genes (5): COX7C, TFR2, AP2S1, TCF4, SLC4A7

Column: Table_4.XLSX-Neuronal_cell_type_specific-Unnamed_286
Caption: 2011; Werling et al., 2016. The genes in these gene sets are summarized in **Supplementary Table 4**  Click here for additional data file
Genes (5): GABBR1, FSTL5, SLC9A2, DYNC1I1, THSD7A

Column: Table_4.XLSX-Neuronal_cell_type_specific-Unnamed_287
Caption: 2011; Werling et al., 2016. The genes in these gene sets are summarized in **Supplementary Table 4**  Click here for additional data file
Genes (5): CYP11A1, ITM2C, TMEM132E, SLC9A4, NUDT4

Column: Table_4.XLSX-Neuronal_cell_type_specific-Unnamed_288
Caption: 2011; Werling et al., 2016. The genes in these gene sets are summarized in **Supplementary Table 4**  Click here for additional data file
Genes (5): CLTC, TMEM53, NRN1, SLIT1, RBP4

Column: Table_4.XLSX-Neuronal_cell_type_specific-Unnamed_289
Caption: 2011; Werling et al., 2016. The genes in these gene sets are summarized in **Supplementary Table 4**  Click here for additional data file
Genes (5): CDS1, SLIT1, SLITRK3, TMEM65, VDAC3
